Paper: PMC9898911 (part 1 of 12)
Gene lists read by software from the paper's tables and supplementary files (Rummagene). Names were converted to human gene symbols, whatever the organism studied; row order is not kept.

Column: 12915_2023_1516_MOESM7_ESM.xlsx-Fresh-Gene_name
Caption: 90% of all proteins. However, some proteins were found specifically expressed in each condition: 2**7**  Additional file 7: Table 4. List of proteins in the Venn diagram representing proteins in the Fresh, Frozen and FrozenCell tumoroids
Genes (2367): AARS1, AARS2, AASDHPPT, ABCB10, ABCB6, ABCB7, ABCC1, ABCC11, ABCD3, ABCE1, ABCF1, ABCF2, ABHD11, ABHD14A, ABHD14B, ABHD16A, ABHD5, ABI1, ABR, ACAA1, ACACA, ACAD11, ACAD8, ACAD9, ACADL, ACADM, ACADSB, ACADVL, ACAT1, ACAT2, ACBD3, ACE, ACLY, ACO1, ACO2, ACOT6, ACOT9, ACOX1, ACP2, ACSF2, ACSL1, ACSL3, ACSL4, ACSL5, ACSS1, ACSS2, ACTBL2, ACTG1, ACTN1, ACTN4, ACTR10, ACTR1A, ACTR1B, ACTR2, ACTR3, ADA, ADAM10, ADAR, ADD1, ADD3, ADGRG1, ADH4, ADI1, ADK, ADO, ADPGK, ADPRS, ADRM1, ADSS2, AEBP1, AFDN, AFG3L2, AFP, AGA, AGL, AGO1, AGO2, AGPAT4, AGPS, AGR2, AGRN, AHCY, AHNAK, AHSA1, AIFM1, AIMP1, AIMP2, AK1, AK2, AKR1B1, AKR7L, ALAD, ALB, ALCAM, ALDH16A1, ALDH18A1, ALDH1A1, ALDH1A3, ALDH1L2, ALDH3A2, ALDH3B1, ALDH4A1, ALDH6A1, ALDH7A1, ALDH9A1, ALDOA, ALDOC, ALOX15B, ALPL, AMBP, AMDHD1, AMDHD2, AMPD2, AMPD3, ANGPTL2, ANK1, ANK2, ANKFY1, ANKRD22, ANP32A, ANXA1, ANXA11, ANXA2, ANXA3, ANXA4, ANXA5, ANXA6, ANXA7, ANXA8L1, ANXA9, AP1B1, AP1M1, AP1M2, AP1S1, AP2A1, AP2A2, AP2B1, AP2M1, AP3B1, AP3M1, APBB1, APEH, APEX1, API5, APLP2, APMAP, APOA1, APOBR, APOE, APOO, APP, APPL1, APRT, AQR, ARAF, ARCN1, ARF4, ARF6, ARFGAP1, ARFGAP2, ARFGAP3, ARFGEF1, ARFIP1, ARFIP2, ARG2, ARHGAP1, ARHGAP18, ARHGDIA, ARHGEF2, ARL1, ARL6IP5, ARL8B, ARMCX3, ARMH3, ARPC1A, ARPC1B, ARPC2, ARPC3, ARPC4, ARRB1, ARSA, ARVCF, ASAH1, ASCC3, ASNS, ASPH, ASPSCR1, ATAD3A, ATG4B, ATIC, ATL3, ATP13A1, ATP1A1, ATP1B1, ATP2A2, ATP2B1, ATP2B4, ATP2C1, ATP5F1A, ATP5F1B, ATP5F1C, ATP5F1D, ATP5MG, ATP5PB, ATP6AP1, ATP6AP2, ATP6V0A1, ATP6V0D1, ATP6V1A, ATP6V1B2, ATP6V1C1, ATP6V1D, ATP6V1E1, ATP6V1H, ATXN10, ATXN2L, AUH, AUP1, B3GAT3, B3GNT3, B4GALT5, B4GAT1, BAG3, BAG6, BAIAP2, BAK1, BAX, BCAM, BCAR1, BCAT1, BCAT2, BCKDHB, BCKDK, BCS1L, BDH1, BGN, BICD2, BID, BIRC6, BLMH, BLVRA, BLVRB, BMP1, BMP2K, BMPER, BOLA2B, BPGM, BPI, BPNT1, BRD1, BRK1, BSG, BST1, BTD, BUB3, BZW2, C1QBP, C1S, C2, C3, C5orf34, C8B, CA9, CAB39, CAD, CALD1, CALR, CAMK2D, CAMLG, CAND1, CANT1, CANX, CAP1, CAPG, CAPN1, CAPN2, CAPN5, CAPN6, CAPNS1, CAPS, CAPZA1, CAPZA2, CAPZB, CARMIL1, CARS1, CASK, CASP14, CASP6, CAST, CASTOR1, CAT, CAV1, CAVIN1, CAVIN3, CBFB, CBR3, CBR4, CBS, CC2D1A, CCAR1, CCAR2, CCDC22, CCDC47, CCDC90B, CCP110, CCT2, CCT3, CCT4, CCT5, CCT6A, CCT8, CD109, CD151, CD163, CD177, CD302, CD44, CD79A, CD82, CD9, CDC23, CDC37, CDC42EP1, CDC50A, CDC73, CDCP1, CDH1, CDH13, CDH3, CDIPT, CDK1, CDK4, CDK6, CDKN2AIP, CEACAM1, CELF1, CEP192, CERT1, CES5A, CFB, CFL1, CGN, CHCHD3, CHDH, CHI3L1, CHID1, CHKB, CHL1, CHORDC1, CHP1, CIAO2B, CILP2, CKAP4, CKAP5, CKB, CKMT1A, CLDN3, CLEC11A, CLIC1, CLIC4, CLINT1, CLPB, CLPX, CLSTN1, CLTA, CLTC, CLU, CLUH, CNBP, CNDP2, CNKSR1, CNN1, CNN3, CNOT1, CNOT12, CNOT3, CNOT9, CNP, CNPY2, CNPY4, COASY, COBLL1, COG1, COG7, COL12A1, COL14A1, COL15A1, COL1A1, COL1A2, COL3A1, COL4A1, COL5A2, COL6A1, COL6A3, COLGALT1, COMMD2, COMMD4, COMMD5, COMMD9, COMT, COMTD1, COPA, COPB1, COPB2, COPE, COPG1, COPG2, COPS2, COPS3, COPS4, COPS7A, COPS8, COQ5, COQ6, CORO1A, CORO1B, CORO1C, CORO7, COX4I1, COX5A, COX5B, COXFA4L2, CP, CPD, CPNE3, CPOX, CPSF1, CPSF2, CPSF3, CPSF6, CPT1A, CPT2, CRABP2, CRIP2, CRK, CRKL, CRNKL1, CROT, CRYAB, CRYBG1, CRYL1, CRYM, CS, CSDE1, CSE1L, CSNK1A1, CSNK1G1, CSNK2A1, CSNK2B, CSPG4, CSTB, CSTF1, CSTF2, CTBP1, CTBP2, CTH, CTNNA1, CTNNB1, CTNNBL1, CTNND1, CTPS1, CTPS2, CTSA, CTSB, CTSC, CTSD, CTSL, CTSZ, CTTN, CUL1, CUL2, CUL3, CUTA, CYB5R1, CYB5R3, CYBC1, CYBRD1, CYC1, CYP1B1, CYP27A1, CYP2R1, CYP4F22, CYP51A1, CYRIB, DAD1, DAG1, DARS1, DAZAP1, DBN1, DBNL, DBT, DCAF1, DCAF8, DCPS, DCTN1, DCTN2, DCTN3, DCTN4, DCTPP1, DCXR, DDAH1, DDAH2, DDB1, DDOST, DDT, DDX1, DDX17, DDX19A, DDX21, DDX23, DDX27, DDX39A, DDX39B, DDX3X, DDX46, DDX47, DDX5, DDX50, DDX6, DDX60, DECR1, DECR2, DEGS2, DERL1, DES, DGAT1, DHCR7, DHODH, DHRS1, DHRS13, DHRS2, DHRS7, DHX15, DHX30, DHX36, DHX58, DHX9, DIAPH1, DIP2B, DIS3, DKC1, DLAT, DLD, DLG1, DLST, DNAJB1, DNAJB11, DNAJB2, DNAJC10, DNAJC11, DNAJC13, DNAJC6, DNAJC7, DNASE1L1, DNM1L, DNM2, DNMT1, DNPEP, DOCK1, DOCK5, DOCK9, DOHH, DPM1, DPP3, DPP4, DPP7, DPY19L3, DPYD, DPYSL2, DRG2, DSC1, DSG2, DSP, DSTN, DTNA, DUT, DYNC1H1, DYNC1I2, DYNLT3, DYRK1B, DYRK3, ECE1, ECH1, ECHDC1, ECHDC2, ECHS1, ECI1, ECPAS, EDC4, EDIL3, EEA1, EEF1B2, EEF1D, EEF1E1, EEF1G, EEF2, EEF2K, EEFSEC, EFCAB8, EFEMP1, EFEMP2, EFL1, EFTUD2, EGFR, EHD1, EHD2, EHD4, EHHADH, EHMT2, EIF2AK2, EIF2B2, EIF2B4, EIF2B5, EIF2S1, EIF2S2, EIF2S3, EIF3A, EIF3B, EIF3D, EIF3E, EIF3F, EIF3G, EIF3I, EIF3K, EIF3L, EIF3M, EIF4A1, EIF4A2, EIF4A3, EIF4B, EIF4EBP3, EIF4G1, EIF4G2, EIF4G3, EIF4H, EIF5A, EIF6, ELAC2, ELAVL1, ELL, ELMO2, ELMO3, ELOB, ELOVL1, ELP3, EMC1, EMC2, EMC6, EMD, EMILIN1, EML2, EML3, EML4, ENAH, ENDOD1, ENO1, ENO2, ENPP1, ENTPD3, EOGT, EPB41L2, EPCAM, EPHA1, EPHA2, EPHB3, EPHX1, EPHX2, EPHX3, EPM2AIP1, EPPK1, EPRS1, EPS8, EPS8L1, EPS8L2, EPX, ERAP1, ERC1, ERGIC1, ERGIC3, ERH, ERLEC1, ERLIN2, ERMP1, ERO1A, ERP29, ERP44, ESD, ESRP1, ESYT1, ESYT2, ETF1, ETFA, ETFB, ETFDH, ETHE1, EVPL, EWSR1, EXD3, EXOC1, EXOC3, EXOC4, EXOC5, EXOC6B, EXOC7, EXOSC10, EXOSC2, EXOSC3, EXOSC6, EZR, F11, F13A1, F2, FA2H, FABP3, FABP4, FADS2, FAF2, FAH, FAM110A, FAM114A1, FAM120A, FAM234A, FAM91A1, FARSA, FARSB, FASN, FASTKD4, FAT1, FAT2, FBL, FBLIM1, FBLL1, FBLN1, FBLN2, FBLN5, FBN1, FBP1, FBXL8, FBXO2, FBXO3, FBXO7, FCSK, FDFT1, FDPS, FDX1, FDXR, FECH, FERMT2, FERMT3, FGB, FGL2, FH, FHL1, FHOD1, FIS1, FKBP10, FKBP15, FKBP1A, FKBP4, FLII, FLNA, FLNB, FLNC, FLOT1, FMOD, FMR1, FN1, FN3KRP, FOCAD, FOLH1, FOLR1, FRMD8, FRRS1, FSCN1, FTH1, FUBP1, FUBP3, FUCA1, FXR1, FZD7, G3BP1, G6PD, GAA, GABPA, GAK, GAL3ST2, GALE, GALK1, GALK2, GALNS, GALNT2, GALNT6, GALT, GAN, GANAB, GAPVD1, GARIN1B, GARS1, GATAD2B, GBA1, GBA2, GBE1, GBF1, GBP6, GC, GCAT, GCLC, GCN1, GDI1, GDI2, GDPD3, GEMIN5, GET3, GFM1, GFPT1, GFUS, GGACT, GGCX, GGH, GGT5, GGT6, GHITM, GIPC1, GIT1, GK, GLB1, GLB1L, GLG1, GLO1, GLRX3, GLUD1, GLUL, GMDS, GMFB, GMPPA, GMPPB, GMPS, GNA11, GNA13, GNAI2, GNAI3, GNAQ, GNAS, GNB1, GNE, GNG12, GNL1, GNS, GOLGA2, GOLGA3, GOLGA4, GOLGA5, GOLGA7B, GOLGB1, GOLM2, GOLPH3L, GOLT1B, GORASP1, GORASP2, GOSR1, GOT1, GOT2, GPAA1, GPC6, GPD1L, GPD2, GPHN, GPI, GPNMB, GPRC5C, GPRC5D, GPS1, GPX1, GRB2, GRB7, GRHPR, GRIPAP1, GRN, GRWD1, GSDMD, GSK3A, GSK3B, GSN, GSPT1, GSR, GSS, GSTO1, GSTP1, GTF2I, GTPBP4, GUK1, GUSB, GYS1, GZMB, H2AC18, H6PD, HACD3, HACE1, HACL2, HADH, HADHA, HADHB, HAPLN1, HAPLN3, HARS1, HAT1, HCLS1, HDAC6, HDGF, HDHD3, HDLBP, HECTD3, HELZ2, HEXA, HEXB, HGS, HGSNAT, HIBCH, HID1, HIP1, HIP1R, HK1, HK2, HLA-DQB2, HMCN1, HMCN2, HMGCL, HMGCS1, HMOX1, HMOX2, HNRNPA2B1, HNRNPA3, HNRNPAB, HNRNPC, HNRNPD, HNRNPF, HNRNPH1, HNRNPH2, HNRNPH3, HNRNPK, HNRNPL, HNRNPM, HNRNPR, HNRNPU, HNRNPUL1, HNRNPUL2, HOOK3, HP1BP3, HPCAL1, HPRT1, HS1BP3, HSD11B1, HSD17B10, HSD17B12, HSD17B4, HSDL1, HSDL2, HSP90AA1, HSP90AB1, HSP90B1, HSPA1L, HSPA4, HSPA4L, HSPA5, HSPA8, HSPA9, HSPB1, HSPB6, HSPB8, HSPBP1, HSPD1, HSPE1, HSPG2, HSPH1, HTATIP2, HTRA1, HUWE1, HYI, HYOU1, IARS1, IARS2, ICAM1, IDE, IDH1, IDH2, IDH3A, IDH3B, IDH3G, IDUA, IFI44L, IGBP1, IGF2R, IGFALS, IGFBP2, IGFBP4, IGFBP5, IGFBP7, IGSF3, IGSF8, ILF2, ILF3, ILK, ILKAP, IMMT, IMPA1, IMPDH2, INPP4A, INPP5K, INTS10, INTS2, IPO4, IPO5, IPO7, IQGAP1, IQGAP2, IRAK4, IREB2, IRF3, ISG15, ITGA1, ITGA2, ITGA3, ITGA5, ITGA6, ITGAM, ITGAV, ITGB1, ITGB2, ITGB4, ITM2B, ITPR1, ITPR3, IVL, IVNS1ABP, JAK2, JMJD7, JUP, KARS1, KCNAB2, KCTD12, KDM1A, KHDRBS1, KHSRP, KIAA1217, KIAA2013, KIF13B, KIF5B, KIFC1, KLC4, KLK5, KNG1, KPNA3, KPNA4, KPNB1, KRAS, KRT1, KRT10, KRT14, KRT18, KRT75, KRT80, KRT86, KTN1, L1CAM, L2HGDH, LACTB2, LAD1, LAMA1, LAMA3, LAMA4, LAMB1, LAMB2, LAMB3, LAMC1, LAMC2, LAMP1, LAMP2, LAP3, LARP1, LARS1, LASP1, LBP, LCP1, LDAH, LDHA, LDHB, LDHD, LDLR, LEMD2, LETM1, LGALS1, LGALS3, LGALS8, LGALS9, LGALSL, LGMN, LHPP, LIG3, LIMA1, LIMD1, LIN7C, LIPE, LIPG, LLGL1, LLGL2, LMAN1, LMAN2, LMNA, LMNB1, LMNB2, LMO7, LONP1, LONP2, LOXL2, LOXL3, LPCAT2, LPL, LPP, LRBA, LRG1, LRP1, LRP2, LRPAP1, LRPPRC, LRRC40, LRRC47, LRRC59, LRRC8A, LRRFIP1, LSG1, LSM3, LSM8, LSR, LSS, LTA4H, LTBP2, LTBP4, LTF, LUC7L3, LYN, LYPD3, M6PR, MACF1, MACROD1, MACROH2A1, MAGT1, MAMDC2, MAN2A1, MAN2B1, MAN2C1, MANBA, MAOA, MAOB, MAP1B, MAP1S, MAP2K3, MAP3K20, MAP4, MAP4K4, MAPK1, MAPK14, MAPKAPK3, MAPKAPK5, MARCKS, MAT2A, MAT2B, MATN4, MATR3, MAVS, MBLAC2, MBOAT7, MCAT, MCCC1, MCM2, MCM3, MCM4, MCM6, MCM7, MCU, MDH1, MDH2, ME1, ME2, MECR, MELTF, MEMO1, MET, METAP2, METTL26, MFGE8, MFN2, MFSD6, MGAT1, MGP, MGST1, MGST3, MIA2, MICAL1, MICAL2, MIEN1, MLEC, MLST8, MME, MMP13, MMP14, MMP2, MMP9, MMRN2, MMS19, MNDA, MOGS, MON2, MOV10, MPI, MPO, MPRIP, MPST, MRC2, MRI1, MROH1, MRPL23, MRPL39, MRPL4, MRPS27, MRPS34, MRPS9, MSH2, MSMO1, MSN, MT-CO2, MTA2, MTAP, MTARC2, MTCH1, MTCH2, MTDH, MTHFD1, MTHFD1L, MTM1, MTMR9, MTOR, MTX1, MUC5B, MVD, MVP, MYBBP1A, MYD88, MYEF2, MYG1, MYH10, MYH11, MYH14, MYH7, MYH9, MYL6, MYL9, MYLK, MYO19, MYO1B, MYO1C, MYO1D, MYO5A, MYO5B, MYO6, MYOF, NAA10, NAA15, NAA25, NAE1, NAGA, NAGK, NAGLU, NAGPA, NAMPT, NANS, NAP1L1, NAPA, NAPRT, NARS1, NASP, NAT10, NBAS, NBEAL2, NCAPD2, NCAPG, NCAPH, NCBP1, NCCRP1, NCK1, NCKAP1, NCKIPSD, NCLN, NCOA5, NCSTN, NDOR1, NDRG1, NDRG2, NDUFA10, NDUFA12, NDUFA13, NDUFA2, NDUFA9, NDUFB10, NDUFB4, NDUFB7, NDUFB8, NDUFC2, NDUFS1, NDUFS2, NDUFS3, NDUFS8, NDUFV1, NDUFV2, NECTIN1, NECTIN2, NECTIN4, NEDD4, NEK9, NELFB, NES, NFIB, NFKB1, NFKB2, NFS1, NHERF1, NHERF2, NIBAN1, NIBAN2, NID1, NID2, NIPSNAP1, NIPSNAP2, NIT1, NIT2, NLRX1, NMD3, NME1, NME2, NMRAL1, NMT1, NNT, NOB1, NOL6, NONO, NOP2, NOP56, NOP58, NPC1, NPEPL1, NPEPPS, NPM1, NPNT, NQO1, NRDC, NRM, NRP1, NRP2, NSDHL, NSF, NSFL1C, NSUN2, NT5C2, NT5DC2, NUB1, NUCB1, NUCB2, NUCLEOLIN, NUDC, NUDCD1, NUDT21, NUDT3, NUMA1, NUP107, NUP155, NUP160, NUP188, NUP205, NUP35, NUP43, NUP54, NUP93, NUP98, NXN, OAS1, OAS2, OAS3, OASL, OAT, OCIAD1, OGA, OGDH, OGFR, OGT, OPA1, OPTN, OS9, OSBPL3, OSBPL5, OSBPL8, OSGEP, OSTM1, OTUB1, OXCT1, OXSR1, P2RX7, P3H1, P3H3, P4HA1, P4HA2, P4HB, PA2G4, PAAF1, PABPC1, PABPN1, PACSIN2, PACSIN3, PADI1, PADI2, PAFAH1B1, PAFAH1B2, PAFAH1B3, PAICS, PAK2, PAK4, PALLD, PALM2AKAP2, PAPSS1, PARK7, PARP1, PARP12, PARP14, PARP3, PARP6, PARVA, PAXX, PBDC1, PBXIP1, PC, PCBD1, PCCA, PCCB, PCDH12, PCK2, PCMT1, PCNA, PCOLCE, PCYOX1, PCYOX1L, PCYT1A, PDCD10, PDCD4, PDCD6, PDCD6IP, PDE12, PDF, PDGFRB, PDHA1, PDHB, PDIA3, PDIA4, PDIA5, PDIA6, PDK3, PDLIM1, PDLIM4, PDLIM5, PDP1, PDS5A, PDXDC1, PDXK, PEA15, PEBP1, PELP1, PEPD, PERP, PES1, PEX11B, PEX5, PFAS, PFKL, PFKM, PFKP, PGAM5, PGD, PGGHG, PGK1, PGLS, PGM1, PGM2, PGM3, PGM5, PGRMC1, PGRMC2, PHB1, PHB2, PHF5A, PHLPP2, PHPT1, PI4K2A, PI4KA, PIGK, PIGR, PIGS, PIN1, PIP, PIP4K2C, PIR, PITHD1, PITPNA, PITRM1, PKN1, PKP2, PKP3, PLA2G3, PLA2G4A, PLA2G4E, PLA2G7, PLAA, PLAT, PLBD2, PLCB3, PLCD1, PLD2, PLD3, PLEC, PLEKHA6, PLEKHS1, PLG, PLIN2, PLIN3, PLIN4, PLOD1, PLOD2, PLOD3, PLRG1, PLS3, PLSCR1, PLSCR3, PLXNB2, PM20D1, PML, PMM2, PMPCA, PMPCB, PMVK, PNKP, PNMT, PNN, PNP, PNPO, PODN, POFUT2, POGLUT1, POGLUT3, POLDIP2, POLDIP3, POLR1A, POLR1B, POLR2A, POLR2B, POLR2H, POR, PORCN, POSTN, PPA1, PPAT, PPCS, PPFIA1, PPFIBP1, PPFIBP2, PPIA, PPL, PPM1A, PPM1F, PPOX, PPP1CB, PPP1CC, PPP1R12A, PPP1R13L, PPP1R1B, PPP2R1A, PPP2R2A, PPP2R5D, PPP2R5E, PPP3CB, PPP4R1, PPP5C, PPP6R3, PPT1, PRCP, PRDX1, PRDX2, PRDX3, PRDX4, PRDX5, PRDX6, PREB, PREP, PRICKLE2, PRKAA1, PRKAR1A, PRKAR2A, PRKCD, PRKCI, PRKCSH, PRMT1, PRMT5, PRMT7, PRNP, PROCR, PROM2, PRPF19, PRPF31, PRPF6, PRPF8, PRPS1, PRPSAP1, PRRC1, PRSS22, PRXL2A, PSAP, PSAT1, PSIP1, PSMA1, PSMA2, PSMA3, PSMA5, PSMA6, PSMA7, PSMB1, PSMB10, PSMB2, PSMB3, PSMB4, PSMB5, PSMB6, PSMB9, PSMC1, PSMC2, PSMC3, PSMC4, PSMC5, PSMD1, PSMD11, PSMD12, PSMD13, PSMD14, PSMD2, PSMD3, PSMD4, PSMD5, PSMD7, PSMD8, PSMD9, PSME1, PSME2, PSME3, PSME4, PSMG1, PSPC1, PSPH, PTBP1, PTGES2, PTGFRN, PTGIS, PTGR1, PTGR2, PTGR3, PTK7, PTMA, PTPA, PTPN1, PTPN11, PTPN12, PTPN23, PTPN6, PTPRF, PTPRK, PTPRZ1, PUF60, PUM3, PVR, PXDN, PYCR1, PYCR3, PYGB, PYGL, PYROXD2, QARS1, QKI, QPCTL, QSOX1, QSOX2, RAB10, RAB11FIP1, RAB14, RAB18, RAB21, RAB27A, RAB2A, RAB34, RAB35, RAB3GAP1, RAB3GAP2, RAB3IL1, RAB43, RAB4A, RAB4B, RAB5A, RAB5B, RAB5C, RAB6A, RAB7A, RAB8A, RAB8B, RABAC1, RABEPK, RABGGTA, RABIF, RABL6, RAC1, RACK1, RAD21, RAD23A, RAD23B, RAD50, RALB, RALY, RAN, RANBP1, RANBP2, RAP1B, RAP1GDS1, RARS1, RASA1, RASA4B, RAVER1, RBBP4, RBM10, RBM12, RBM14, RBM15, RBM25, RBM3, RBM39, RBM47, RBM8A, RBMX, RBP4, RCC1, RCC2, RCN1, RCN3, RDH12, REL, RELA, RELCH, RELL1, RETSAT, RFTN1, RHOA, RIDA, RIGI, RILPL1, RIN1, RIOX1, RIOX2, RIPK3, RNASEL, RNF170, RNF213, RNH1, RNPEP, RO60, ROCK2, RPAP1, RPE, RPL10A, RPL12, RPL13, RPL13A, RPL14, RPL15, RPL18, RPL18A, RPL19, RPL21, RPL22, RPL23, RPL23A, RPL24, RPL27, RPL27A, RPL3, RPL30, RPL35, RPL5, RPL6, RPL7, RPL7A, RPL8, RPL9, RPLP0, RPLP2, RPN1, RPN2, RPRD1B, RPS10, RPS11, RPS12, RPS13, RPS14, RPS15A, RPS18, RPS2, RPS20, RPS21, RPS24, RPS26, RPS28, RPS3, RPS3A, RPS4X, RPS5, RPS6, RPS7, RPS8, RPSA, RRAS, RRAS2, RRBP1, RRM1, RRP12, RRP9, RRS1, RSAD2, RSL1D1, RTCA, RTCB, RTKN, RTN4, RTRAF, RUFY1, RUSF1, RUVBL1, RUVBL2, RWDD4, S100A1, S100A11, S100A12, S100A14, S100A16, S100A2, S100A8, S100A9, SACK1H, SACM1L, SAFB2, SAMD9L, SAMHD1, SAMM50, SAR1A, SARDH, SARS1, SART3, SBDS, SBF1, SBNO2, SBSPON, SCAMP2, SCAMP3, SCARB2, SCCPDH, SCEL, SCLY, SCPEP1, SCRIB, SCRN2, SDHA, SDHB, SEC11A, SEC11C, SEC13, SEC14L4, SEC16A, SEC22B, SEC23A, SEC23B, SEC23IP, SEC24A, SEC24B, SEC24C, SEC31A, SEC61A1, SEC61B, SEC62, SEL1L, SELENBP1, SELENOT, SEMA3C, SEPHS1, SEPTIN10, SEPTIN11, SEPTIN2, SEPTIN7, SEPTIN8, SEPTIN9, SERBP1, SERPINB1, SERPINB10, SERPINB5, SERPINB8, SERPINB9, SERPINC1, SERPINE2, SERPINH1, SET, SETD3, SF1, SF3A1, SF3A3, SF3B1, SF3B2, SF3B3, SFN, SFPQ, SFXN1, SFXN3, SGSH, SGTA, SH3BGRL3, SH3BP1, SH3GLB1, SH3GLB2, SHMT1, SHMT2, SHPK, SHTN1, SIGLEC1, SIGMAR1, SIL1, SIPA1, SIRT5, SKIC2, SKP1, SLC12A2, SLC12A9, SLC1A5, SLC25A1, SLC25A10, SLC25A11, SLC25A12, SLC25A13, SLC25A20, SLC25A24, SLC25A3, SLC25A4, SLC25A5, SLC27A1, SLC27A3, SLC27A4, SLC29A1, SLC2A1, SLC2A4, SLC30A7, SLC3A2, SLC44A1, SLC45A2, SLC4A1, SLC5A6, SLC75A1, SLK, SLPI, SLTM, SMARCA2, SMARCA4, SMARCA5, SMARCC2, SMARCD2, SMC1A, SMC2, SMC3, SMPD1, SMPD2, SMPDL3A, SMTN, SMU1, SMUG1, SNAP23, SNAPIN, SND1, SNRNP200, SNRNP70, SNRPA1, SNRPD1, SNRPD2, SNRPD3, SNRPG, SNTB1, SNTB2, SNU13, SNX1, SNX18, SNX2, SNX27, SNX3, SNX4, SNX6, SNX7, SOAT1, SOD1, SOD2, SOD3, SORBS1, SORBS2, SORT1, SPAG9, SPARC, SPINT1, SPNS1, SPON1, SPR, SPTAN1, SPTB, SPTBN1, SPTBN2, SPTLC1, SPTLC2, SQOR, SQSTM1, SRBD1, SRC, SREK1, SRGAP2, SRI, SRP68, SRPRA, SRPRB, SRPX, SRRM2, SRRT, SRSF1, SRSF10, SRSF2, SRSF3, SRSF7, SRSF9, SSB, SSH3, SSR4, SSRP1, SSU72, ST13, ST14, ST3GAL1, ST6GAL1, STAB1, STAG1, STARD10, STAT1, STAT2, STAT3, STAT5A, STAT6, STAU1, STEAP2, STIM1, STIP1, STOM, STOML2, STRAP, STRN, STRN3, STT3A, STT3B, STUB1, STX10, STX4, STX7, STXBP2, SUB1, SUCLA2, SUCLG2, SUGT1, SULT1A1, SULT2B1, SUMO1, SUN1, SUN2, SUOX, SUPT16H, SUPT5H, SURF4, SUSD2, SWAP70, SYNCRIP, SYNE2, SYNJ2BP, SYNM, SYNPO, SYNPO2, SYTL1, SYVN1, TAB1, TAGLN, TAGLN2, TAP1, TAPBP, TARDBP, TARS1, TARS2, TAX1BP3, TBC1D9B, TBCA, TBCD, TBCE, TBL2, TBXAS1, TCAF2, TCEA1, TCERG1, TCIRG1, TCP1, TECR, TEP1, TEX10, TF, TFCP2, TFPI2, TFPT, TFRC, TGFB1I1, TGFBI, TGFBR3, TGM2, THADA, THBS1, THOC6, THOP1, THRAP3, THUMPD1, THY1, TICRR, TIMM10B, TIMM21, TIMM29, TIMM44, TIMM8A, TIMM8B, TIMMDC1, TIMP1, TIMP3, TINAGL1, TJP1, TJP2, TJP3, TKFC, TKT, TLN1, TLN2, TM9SF1, TM9SF2, TM9SF3, TM9SF4, TMED2, TMED4, TMED5, TMED7, TMED9, TMEM132B, TMEM160, TMEM256, TMEM33, TMEM43, TMEM87A, TMEM91, TMLHE, TMOD2, TMPO, TMPRSS11E, TMT1A, TMX1, TNC, TNFAIP2, TNPO1, TNPO3, TNRC6B, TNS1, TNXB, TOM1, TOMM22, TOMM70, TOP1, TOP2B, TOR1AIP1, TPBG, TPD52L2, TPI1, TPM1, TPM3, TPM4, TPMT, TPP1, TPP2, TPR, TPT1, TRA2A, TRA2B, TRADD, TRAP1, TRAPPC11, TRAPPC3, TRAPPC4, TRIM29, TRIOBP, TRIP10, TRIP12, TRRAP, TSLIG3B, TSN, TST, TSTD1, TTC38, TTLL12, TUBA4A, TUBB, TUBB4A, TUBB4B, TUBB6, TUBGCP3, TUFM, TWF1, TWF2, TXNDC5, TXNL1, TXNRD1, TYMS, U2AF1, U2AF2, U2SURP, UBA1, UBA2, UBA3, UBA6, UBA7, UBE2K, UBE2L6, UBE2M, UBE2O, UBE2S, UBE2V1, UBE2Z, UBE4A, UBE4B, UBL4A, UBQLN1, UBR4, UBR5, UBTF, UBXN1, UBXN4, UCHL3, UCHL5, UFD1, UFL1, UGDH, UGGT1, UGGT2, UGP2, UHRF1, UMPS, UNC119B, UNC45A, UPF1, UPF2, UPP1, UQCR10, UQCRB, UQCRC1, UQCRC2, UQCRFS1, UQCRH, UQCRQ, UROD, USO1, USP10, USP14, USP24, USP39, USP4, USP47, USP5, USP9X, UTRN, VAMP3, VARS1, VASN, VASP, VAT1, VCAN, VCL, VCP, VDAC1, VDAC2, VIL1, VIM, VPS11, VPS13C, VPS18, VPS26A, VPS26B, VPS26C, VPS28, VPS29, VPS33A, VPS35, VPS45, VPS4B, VPS51, VWA1, VWA2, VWA8, WARS1, WASF2, WASHC4, WASHC5, WASL, WDFY1, WDR1, WDR11, WDR18, WDR26, WDR43, WDR45, WDR6, WFS1, WLS, WNT5A, XAB2, XDH, XPNPEP1, XPO1, XPO4, XPO7, XRCC5, XRCC6, XRN2, YARS1, YARS2, YBX1, YBX3, YES1, YWHAB, YWHAE, YWHAG, YWHAH, YWHAQ, YWHAZ, ZC3HAV1, ZDHHC2, ZFPL1, ZNF185, ZNF326, ZNF428, ZPR1, ZW10, ZYX
